Paper: PMC12562958
Gene lists read by software from the paper's tables and supplementary files (Rummagene). Names were converted to human gene symbols, whatever the organism studied; row order is not kept.

Column: ijms-26-09854.nxml-Table_1-Gene
Genes (12): ADAMTS18 BCOR COL4A1 CYP1B1 FOXC1 GCNT2 MAB21L2 MFRP NHS PAX6 PITX2 PRSS56

Column: ijms-26-09854.nxml-Table_2-Gene
Genes (5): COL18A1 CRYBB1 FAT1 MFRP POGZ
